Paper: PMC3060338
Gene lists read by software from the paper's tables and supplementary files (Rummagene). Names were converted to human gene symbols, whatever the organism studied; row order is not kept.

Column: jcmm0014-1605.nxml--mRNA
Caption: mRNA related to several cell functions involved in the control of transcription and metabolism (**Table 1**)  MV-shuttled mRNA involved in transcription, translation and cell proliferationCASP8AP2DMRT2HOXC12NFIXHOXA3MIB2NR2E3SIM2EIF2C2 (AGO2)CREG2FKBP9IMPDH1MRE11AST3GAL4STK40ACPPPGCB3GAT1CDK2CHEK2LTKMATKPTENPTPN2AP3M2ATP1A2PODXLSLC22A16CACNG1MC3RTMEM179TOR1AIP2TSPAN7VASP
Genes (33): MRE11, B3GAT1, TOR1AIP2, ACP3, CASP8AP2, LTK, ST3GAL4, DMRT2, CDK2, AP3M2, IMPDH1, HOXC12, TMEM179, HOXA3, NR2E3, PTEN, MIB2, TSPAN7, CACNG1, PODXL, FKBP9, CREG2, MC3R, ATP1A2, CHEK2, SIM2, SLC22A16, STK40, PGC, MATK, PTPN2, VASP, NFIX
